Paper: PMC12452803
Source: Rummagene, which extracts columns of genes from supplementary tables. Genes are given as human symbols even where the study used another organism, and not in the table's order.

Column: NIHMS2107959-supplement-Hardison_GlbGeneReg_SupplTable.xlsx-Sheet1-Target
Genes (11): BCL11A BRD4 CTCF EP300 GATA1 KLF1 MED1 NFE2 STAG1 TAL1 ZBTB7A
